Paper: PMC11983328
Gene lists read by software from the paper's tables and supplementary files (Rummagene). Names were converted to human gene symbols, whatever the organism studied; row order is not kept.

Column: frai-08-1528562.nxml-Table_3-Gene
Genes (48): CRP, SOST, CYP19A1, TNFRSF11B, LRP5, COL1A1, BMP2, DKK1, VEGFA, IGF1, GABPA, MTOR, TNFSF11, SLPI, ALB, INS, SPP1, SP1, EREG, TGFB1, POLK, SHBG, IL6, PIK3CA, EPB42, ESR1, BGLAP, WNT1, PLS3, VDR, RUNX2, TNF, GH1, PPARA, TNFRSF1A, PTHLH, COL1A2, AR, KL, ADIPOQ, LEP, SIRT1, ESR2, NFATC1, AKT1, CTSK, PTH, TNFRSF11A

Column: Table_1.xlsx-Supplementary_Table_1-Supplementary_Table_1_Top_100_Osteoporosis_assciated_genes
Genes (89): GPC6, GPR160, COL1A2, VENTX, MFSD2B, ESRRA, TNFSF11, KL, RUNX2, AKT1, VDR, ATP6V1H, CTSK, DIAPH1, SGMS2, ALS2CL, TRAF6, PLS3, COL1A1, MACF1, BMPR1A, WNT16, FTCDNL1, CCNA1, BMP2, BGLAP, PLEKHO1, MYH7B, LRP4, TRAF2, ABL1, LGR4, SLC13A5, METTL21C, CCDC170, PBK, PKM, LRP5, DKK1, RBMS3, RAP1B, PTHLH, TNFRSF11B, NFATC1, DOT1L, ANKRD1, PRDX2, ULBP1, APPL1, PTH1R, UPF1, SOST, WNT1, ASH1L, PTH, SFRP1, PFAS, NLRC3, CYP19A1, CNR2, SHBG, IFT20, IL6, EREG, TAFAZZIN, BMP1, POLK, ESR1, PLEKHA6, TNF, ENPP1, PMAIP1, IGF1, HDGF, PPP1R15A, SP7, FNDC5, COPB2, COLEC10, EN1, KAT2B, MITF, GALNT3, SLPI, ZNF384, GABPA, SIRT1, TNFRSF11A, FGF18
